Paper: PMC9133015
Source: Rummagene, which extracts columns of genes from supplementary tables. Genes are given as human symbols even where the study used another organism, and not in the table's order.

Column: 41467_2022_30581_MOESM6_ESM.xlsx-Fig_S5-Unnamed_0
Caption: Source File
Genes (199): DYRK2, EGFR, PAK1, IRAK4, DMPK, HIPK2, LIMK1, SRMS, MAP3K1, CAMKK2, NEK6, NEK9, ULK3, DYRK1B, MYO3A, CSF1R, BTK, DAPK1, PIM3, MAP3K3, CAMKK1, STK33, DAPK2, MAPK10, TEC, WNK2, PTK2B, RIPK2, MAP3K6, FGFR3, NEK4, PAK6, BMPR2, LRRK2, AKT1, VRK2, MAP2K1, MASTL, MAP2K5, RIPK3, IRAK1, PIM1, RPS6KA1, LATS2, WEE1, SIK2, NTRK2, TTBK2, EPHA1, PTK6, FGFR4, HCK, TBK1, FER, RAF1, ALK, EPHA5, MAPK9, FGR, KSR1, AKT3, DCLK1, NEK2, LCK, LATS1, BRSK2, CLK3, BRAF, MAP2K7, INSR, ROCK2, EPHA3, ROCK1, FGFR2, ULK2, PRKX, EPHA8, KSR2, JAK2, MAP2K3, NEK7, MAP2K4, JAK1, MAST3, ULK1, TLK1, DYRK4, MARK3, TXK, ARAF, STK11, TAOK1, MAPKAPK2, PAK4, MAP2K6, MKNK2, MARK4, SRPK2, DDR2, EPHB1, MYLK3, CHEK2, EPHA6, CHEK1, MAPKAPK3, TNIK, NTRK3, LIMK2, GRK1, PKMYT1, NIM1K, HIPK4, GRK7, STK16, NEK5, LYN, EPHA4, MAK, TYK2, MELK, CDC42BPG, SRPK1, MAP2K2, EPHA7, PLK3, NLK, WNK3, CSNK1G2, AKT2, SBK1, DYRK3, TLK2, NEK1, MAP3K21, BLK, TESK2, EPHB4, MAPK8, STK26, RPS6KA3, CSK, RPS6KA6, PAK3, GRK6, FGFR1, ABL1, DCLK2, PAK5, SYK, ITK, NEK11, RPS6KA2, DDR1, AXL, EPHB3, SGK2, HIPK3, WNK1, TNK2, MARK1, MYLK4, EPHA2, SGK1, GRK3, PASK, MKNK1, RET, NTRK1, GRK2, PIM2, SIK1, HIPK1, GRK4, TESK1, PLK2, ZAP70, TSSK2, JAK3, MAPK3, GRK5, TNK1, PAK2, SIK3, MAP3K2, MUSK, IGF1R, CAMK4, TTBK1, SNRK, FYN, RIPK4, FLT3, BRSK1, EPHB2, DSTYK, NEK3, VRK1, PLK1, TGFBR2

Column: 41467_2022_30581_MOESM4_ESM.xlsx-DMSO_vs_YK-2-69-Differentially_expressed_genes_between_YK-2-69_and_DMSO_The_negative_binomial_distribution_test_of_DESeq2_software_was_used
Caption: (DEG) between shDYRK2 and YK-2-69-treated samples in transcriptome-wide RNA-sequencing (Fig. 6f and Supplementary Dataset **1**)  Supplementary Dataset 1
Genes (434): STARD5, SLCO2B1, SLX1B, KIRREL2, H3C15, CMYA5, MMP13, MRO, TNFRSF6B, HID1, FRMD4B, RAB26, SOWAHA, SHANK2, LOC102723553, TCAF2, CRYBG2, HLA-DMB, RGS9, ANKRD34B, SAMD5, PACSIN1, BAZ2B, KLHL32, PIK3IP1, TLN2, TP53INP1, LGSN, VSIR, CGNL1, RFPL2, LTB, ACSBG1, CEBPA, ACSF2, TMEM92, KLHL24, BOP1, SAXO2, MAP1LC3A, GFAP, MAP2K6, KRTAP2-3, RASAL1, C4orf33, H2AC13, PRICKLE2, MRAS, GPR55, OR2H2, PIWIL2, ARHGAP25, TUBB4A, SIK1, AMN1, FMN1, ANKRD34A, SLC1A3, ZNF418, H3C14, CNBD2, PYROXD2, FMO5, FRK, RASA4B, UNC5CL, CLEC2D, SULF2, PPP1R1C, MKX, FHIP1A, ENPP5, CCDC86, ITGA2B, TTC39A, SERPINA10, EGR1, YPEL3, DLG2, OLFML2B, JMJD7-PLA2G4B, RUFY4, PURG, GDF9, H2BC15, ARG2, PCDHGA5, STEAP4, WIPF3, CNFN, KATNAL2, ABCA1, SYT11, KLLN, MILR1, CFH, IGFBP3, NKD1, ERO1B, CFAP70, PRR36, PDZD7, H4C8, EBLN2, AZIN2, SRM, IKZF2, XKRX, COL1A1, JAM2, SYTL1, WNT2B, ZC3H6, RAB37, KLHL3, GSDMB, ZBTB20, OOEP, RALGPS1, POLR1G, TRIM9, ZNF141, AVEN, PADI3, YPEL2, TMEM74, ABAT, H2BC5, KRABD2, KNDC1, AEN, ARMH4, IGFN1, INSIG1, GDF7, DNAH3, RRS1, BBS12, BARHL2, GBP2, NCF2, GOLGA6A, L3MBTL1, NOTCH3, NREP, PLK2, PCBP3, ZNF852, SCN9A, KIF1A, PBXIP1, DNAAF19, SDC2, ZFP3, SEMA4G, ARPC4-TTLL3, H2AC6, XRRA1, MADCAM1, FRY, HSD17B6, SYNJ2BP-COX16, SLCO4C1, SERPINI1, COL4A4, MYO15A, PCDHB10, THRB, OBSCN, SLC2A12, PC, TLR3, SPX, FRRS1, CCL20, ALDH6A1, FXYD6, SEMA6C, ZBED8, H2AC17, SCN4B, ARID5B, FAM227A, C12orf76, DRC5, COL28A1, CLN6, CD6, RBM20, LOC102724560, DHRS3, PLA2G6, HOXD8, STON1, ATP8A1, LOC728392, H2BC4, ENDOV, ORAI3, TXK, PRICKLE4, AK9, KANK3, LIPH, PLA2G4A, PPL, CFAP91, CCDC146, FOXO6, COL11A2, DNAH1, PCDHB14, SESN3, KANSL1L, ANKRD23, H2BC21, P2RX6, ASS1, TDRD6, MCF2L2, TRAM1L1, LYPD5, FOSB, PYY, DNAAF3, CUBN, MUC3A, BBOF1, SEMA6B, NPIPA3, KLRC3, H2BC18, TRANK1, APOBEC3D, FSTL1, KCTD19, ABCG1, ZSWIM3, LRCH2, BCO1, KCNT2, KYAT1, PBX1, ZFP2, GRWD1, USH1C, SLC67A1, RBM11, TCP11L2, AOC3, KCNN1, CHST6, IQGAP2, TMEM38A, SYTL3, ZNF296, TMEM63C, KLF6, PYCR3, EFNB3, ACSM3, MLYCD, SAA2, BAIAP3, H2AC11, HPCAL4, NBEA, CCNG2, FJX1, CEACAM19, GVQW3, GNGT1, MAML2, ANG, AASS, CSRNP3, SLC15A2, PTGES, SDR16C5, CDKL3, CCDC30, FBXO32, KCND1, ATP6V1G2, MAP10, GSN, CYS1, CECR2, PGPEP1, ISG20, VASH2, RNASE4, ESRP1, C11orf86, CLK1, SH3PXD2A, PIANP, SOX5, PPP1R12B, FOXD4, PDK4, SELENOP, MYZAP, ST8SIA4, KCTD16, KBTBD3, DENND1C, PTPRH, L3MBTL3, ZIC4, GAL3ST4, GIPR, PPARA, ING4, HGH1, CCDC175, GNG2, SFXN2, THEMIS2, PCDHA2, GALNT6, S1PR5, COMMD3-BMI1, TMTC2, PKD1L2, HSD17B1, TJP3, POM121L2, DBP, C11orf71, H3C10, AOC2, MDGA1, CREBRF, GNAO1, SYT12, N4BP2L1, SPINK5, RASSF6, KLF9, TNFSF14, SPATA9, SLC19A3, NOP2, FAAH2, PCDHGA12, PLAC1, EML6, SPRY3, BMF, AXIN2, DHRS1, PLAC9, PLGLB2, HES7, TLCD2, ATP2A1, PI15, ABCG4, AK7, RLN2, TXNIP, ACBD7, AGBL2, SLC16A11, DNAH7, AKR1C3, EPHA1, SRGAP3, FSD2, OPRL1, CFAP54, FEZF1, MLXIPL, IGSF10, CFHR3, RGL1, CLEC11A, CCDC88B, NKD2, PCDHGA8, COL4A3, CFAP53, PELI2, AQP3, BACH2, LMBR1L, ZFP14, BNIPL, TPTEP2-CSNK1E, ASIC3, FAM117A, PPP1R16B, TAGLN, GLRX, SATB1, RTN2, ARL14, SEC16B, PCDHGA11, SH3RF3, WNK4, ZNF599, PXMP4, RHBDL2, RFESD, LRRC4, TNXB, IFITM10, LHPP, FPGT-TNNI3K, CYP39A1, GPR132, VWA5A, SORBS1, PLEKHH2, NFE2, MISP3, RNF150, ZBTB3, CD38, EML2, VNN1, C17orf100, PAIP2B, ZNF467, TMC8, ELF3, CXCR4, TNFRSF9, SSBP2, JUP, FGF11, ZNF774

Column: 41467_2022_30581_MOESM4_ESM.xlsx-DMSO_vs_YK-2-69-Unnamed_14
Caption: (DEG) between shDYRK2 and YK-2-69-treated samples in transcriptome-wide RNA-sequencing (Fig. 6f and Supplementary Dataset **1**)  Supplementary Dataset 1
Genes (434): BACH2, ARID5B, PADI3, PLGLB2, THRB, IGFN1, TCP11L2, AVEN, KCTD16, ZFP14, CMYA5, CCDC175, RFESD, ESRP1, TNXB, VNN1, TAGLN, CCDC146, GPR55, IFITM10, FAAH2, SATB1, SYT11, SSBP2, AOC2, SPRY3, PPP1R12B, FEZF1, RFPL2, FSTL1, SRM, ZFP2, CD6, CNBD2, ZNF141, WNT2B, SOX5, NPBWR1, KLF9, SPX, TUBB4A, KLHL24, FXYD6, SAXO2, TNFRSF9, BNIPL, FAM227A, FAM117A, DNAH3, CXCR4, ANKRD34B, FOSB, H2BC4, RGS9, ABCG4, MCF2L2, PLAC1, ZNF467, C11orf71, KANSL1L, RGL1, SESN3, SYTL3, FGF11, RAB26, DNAH7, CEBPA, ASIC3, RTN2, TXNIP, KLLN, CCDC88B, RAB37, LTB, IGFBP3, ENPP5, ZBTB20, KCTD19, BMF, TJP3, ZNF852, KIF1A, KLF6, H4C8, SYTL1, PCDHGA8, H2BC21, PC, OBSCN, PIK3IP1, PLEKHH2, SH3PXD2A, PYCR3, GNGT1, SERPINI1, RNF150, KLHL3, CGNL1, SFXN2, AK7, STON1, MAML2, TNFRSF6B, GSN, PXMP4, KATNAL2, COMMD3-BMI1, STARD5, L3MBTL3, DHRS3, ACBD7, ASS1, PKD1L2, AASS, MAP1LC3A, KCND1, MILR1, CD38, ATP6V1G2, CYP39A1, COL4A3, FOXD4, KNDC1, VWA5A, PELI2, RBM11, SRGAP3, IKZF2, GDF7, KANK3, IGSF10, CDKL3, H2AC19, KCNN1, ALDH6A1, TXK, EGR1, TTC39A, CLN6, PBXIP1, TLN2, GFAP, MISP3, SERPINA10, HPCAL4, TNFSF14, FMO5, SAMD5, ACSBG1, ST8SIA4, TMC8, SYT12, ZSWIM3, AK9, IQGAP2, VSIR, PRR36, VASH2, SLC19A3, TMTC2, PDK4, PYY, NPIPA3, KYAT1, CHST6, GOLGA6A, SIK1, GPR132, GDF9, ZBED8, GBP2, FPGT-TNNI3K, HID1, THEMIS2, NCF2, DLG2, H2AC17, P2RX6, KRTAP2-3, APOBEC3D, HES7, PCDHGA11, TDRD6, NBEA, TMEM92, FSD2, MLXIPL, KIRREL2, PIANP, ACSF2, PRICKLE2, MRAS, MT-ND6, PGPEP1, MKX, CFAP91, PLA2G4A, STEAP4, ZNF774, SYNJ2BP-COX16, KBTBD3, ABCA1, ABCG1, C4orf33, SLC1A3, SEC16B, SLC67A1, FRMD4B, TRAM1L1, LMBR1L, RUFY4, DRC5, USH1C, N4BP2L1, TP53INP1, ERO1B, PCDHGA5, BBS12, PCBP3, TRIM9, FMN1, SLC16A11, SEMA6C, HLA-DMB, C12orf76, PPP1R16B, SLX1B, SDR16C5, ENDOV, SLCO2B1, FBXO32, H2AC13, PYROXD2, JUP, OR2H2, ATP8A1, DENND1C, SPATA9, SLC2A12, MUC3A, RASSF6, RASA4B, H2BC18, TRANK1, AZIN2, H3C15, TMEM74, JAM2, AKR1C3, NKD2, PCDHB10, COL11A2, CFAP54, FJX1, GIPR, CECR2, COL4A4, ATP2A1, SH3RF3, TLR3, BARHL2, KRABD2, UNC5CL, BOP1, SDC2, H3C10, RRS1, ZIC4, H2BC15, SLCO4C1, ZC3H6, SOWAHA, NFE2, FRY, FHIP1A, CSRNP3, ZBTB3, ZFP3, CLK1, NOP2, ELF3, MAP10, TMEM63C, GNG2, MLYCD, MADCAM1, CYS1, RLN2, JMJD7-PLA2G4B, CCDC30, ABAT, TLCD2, LIPH, AEN, MYZAP, SELENOP, CEACAM19, DHRS1, PRICKLE4, OLFML2B, TPTEP2-CSNK1E, AGBL2, POLR1G, CFAP53, H2AC11, RASAL1, OOEP, ZNF296, FOXO6, RBM20, RHBDL2, ARHGAP25, GSDMB, PCDHA2, ANKRD23, CFH, SORBS1, PLK2, CNFN, CLEC11A, ISG20, CFAP70, ZNF599, DNAAF19, AXIN2, EML6, ARMH4, DBP, INSIG1, BAZ2B, CCDC86, CCNG2, BCO1, ARG2, AQP3, C11orf86, MYO15A, DNAH1, FRK, COL28A1, XRRA1, GRWD1, AOC3, ARL14, PTGES, YPEL2, GLRX, NKD1, NREP, SLC15A2, PDZD7, EFNB3, ZNF418, ANKRD34A, WIPF3, CREBRF, PPL, ITGA2B, COL1A1, SPINK5, SHANK2, CFHR3, SEMA6B, GALNT6, TMEM38A, S1PR5, EBLN2, L3MBTL1, HGH1, SAA2, EPHA1, DNAAF3, LYPD5, OPRL1, MRO, PAIP2B, POM121L2, PI15, PBX1, KCNT2, GAL3ST4, AMN1, SCN9A, CCL20, XKRX, ING4, LGSN, SULF2, RNASE4, LRCH2, PLA2G6, YPEL3, SEMA4G, EML2, NOTCH3, GVQW3, PTPRH, CUBN, KLHL32, CRYBG2, PCDHGA12, SCN4B, PPARA, H3C14, GNAO1, PCDHB14, HOXD8, MDGA1, KLRC3, FRRS1, HSD17B1, PIWIL2, ARPC4-TTLL3, PPP1R1C, TCAF2, ACSM3, LHPP, CLEC2D, H2AC6, PLAC9, C17orf100, RALGPS1, LRRC4, ANG, ORAI3, PURG, PACSIN1, WNK4, MAP2K6, HSD17B6, H2BC5, BAIAP3, BBOF1, MMP13

Column: 41467_2022_30581_MOESM4_ESM.xlsx-shNC_vs_shDYRK2-Differentially_expressed_genes_between_shDYRK2_and_shNC_The_negative_binomial_distribution_test_of_DESeq2_software_was_used
Caption: (DEG) between shDYRK2 and YK-2-69-treated samples in transcriptome-wide RNA-sequencing (Fig. 6f and Supplementary Dataset **1**)  Supplementary Dataset 1
Genes (1032): ALDH8A1, SLC25A1, TCF7L1, TGFB3, RRS1, HCN2, INHA, GOLGA8O, GPR17, MTTP, BMP2, APOBEC3G, ANKS1B, FOS, MUSTN1, SLC4A8, CORO6, TMEM200C, GPR75, SLC5A6, RASD2, POLR1G, NR4A1, PYROXD1, KBTBD8, SF1, SPICE1, TGFBI, AIMP2, CXCL3, CUL7, CIT, ZDHHC1, TRMT61A, LDLR, PRMT6, EIF5, ALPK1, PMAIP1, LMX1B, SMOC1, HS3ST3B1, H4C14, FUT1, ACHE, INA, GUCY1B1, LETM2, STX1B, MEIOC, PIGZ, MT1F, ZNF418, RGS11, PMF1-BGLAP, AZIN2, LOC728392, THEMIS2, PURG, PLA2R1, TJP3, SLC16A2, HTR1F, CACNA1B, CHAC2, ZNF660, RUMY3, AOC3, BHLHE40, DRP2, NOL4L, ELAC1, TSPYL4, KCNQ5, GOLGA8N, CYP24A1, BMP6, CCDC86, EPHB3, SEMA3D, KITLG, DLX4, TCAF2, NGF, NUPR1, GDF9, CHRNA10, MRC2, C1S, RNASE4, SLC60A1, CRIP2, TXNDC16, TIAM2, CFAP20DC, CCDC74A, CPAMD8, JDP2, PEX5L, ZMYND10, PTK6, RGS9, PBDC1, AIF1L, C14orf93, ADAMTSL3, KCNN3, ZNF546, BEST3, NXNL2, NPR3, PXDC1, FBXO36, ZNF491, SLC35F6, TAF7L, TCHH, WDFY2, SEMA3B, MTUS1, NLRP12, GRAMD2A, SPX, CABYR, XKR5, PCSK4, SFXN4, OVGP1, PBX4, RAP1GAP, SAMD11, ADAMTS7, IRF6, IL16, IDH2, APOLD1, CAPN5, LYPD6, SLC25A35, TWNK, TFDP2, COX6B2, MASP2, PACSIN1, PLIN1, ANG, ARL2BP, CRIP1, CENPF, IRF9, SERPINI1, RTN2, SPEG, TFAP2C, PER1, PDE4D, RNF215, ERCC5, EPCIP, TFPI, ONECUT2, NXPH3, PAPPA2, TET1, RSPO3, RUMY4, NOTCH3, RHPN2, ZNF385C, MAPT, CYFIP2, FBXO43, OSBPL7, SLAMF7, MON1A, LNP1, FOXA2, GPATCH4, PIGW, DNAJA1, SPOCK1, CARF, IER3IP1, HSH2D, CDKN2D, VNN1, UBIAD1, TMEM229B, METTL27, MRPL1, FAM227A, CREG2, MAST3, TESMIN, ATP2A3, SCART1, GLI3, SIGLEC10, TMCC2, C1orf116, KREMEN2, PRTN3, POP1, CERS1, RBM12, NAV2, GRIN3B, ANKAR, GET1-SH3BGR, TUBB8B, RPS6KA5, KLHL17, ICAM1, KLRC2, MZT1, MUC3A, TIGD7, ZNF177, HJURP, SYCE2, PRR19, NOP16, GALNT12, FBN2, AZU1, MDGA1, SMIM12, SERPING1, DGCR8, INSC, B4GALNT4, COL4A4, CCDC40, ABAT, ENO2, BEND4, TKTL1, H6PD, SSC5D, MYO15B, KCTD20, KANK3, LHX2, OSGIN1, APCDD1L, CARD6, ZNF365, ASB9, ROR2, NES, MLPH, FGF1, IGFBP2, DRC10, ZNF844, MEGF6, PLA2G4A, CNTNAP3C, IL17RD, DERPC, CCDC62, SRGN, EPPK1, ZNF483, SPDYA, HSPB8, NT5DC4, TLR5, CORO1A, SEPHS2, LGI2, SRGAP3, CILP2, RUMY2, CXCR5, TMEM121, ZNF732, NFKBIZ, PPP1R16B, STARD8, CXCL1, DOC2B, RAD52, PARP11, TRIM9, MATN2, SIX3, PLSCR4, PLA2G4B, PLEKHH2, BCL11A, ADSS1, TBX19, ST8SIA4, H4C12, ABTB1, ATP6V1G2, TBX6, LTB, KCNQ4, HRH4, PTPN21, NTN1, MISP3, MXD3, PAQR8, ARHGAP19, GPRIN2, PTP4A3, NFATC4, CENPC, MTERF1, ASPM, PRX, DAPK2, GNA15, SLC15A4, TINCR, KIFC1, NPHP3, HOXB2, TNFAIP3, RDM1, FMN2, EGR1, ESPL1, SEPTIN5, GEM, AMIGO2, RNF169, CDH3, PCDHB4, PRSS22, SELENOM, KRABD3, SLC22A17, SUSD5, PDZD7, TTLL6, MAML3, ANGPT2, SYTL2, CBX2, ZNF300, FAM221A, CAMLG, TMEM178A, DBP, GNRH1, RAB6B, CASKIN1, ATL1, TRIQK, FAM193B, ST3GAL5, RAB39B, LHFPL5, SHOX2, NCOA5, DPYSL4, GCNA, TRMO, ODAD3, CASTOR1, L3MBTL2, CDH1, CCNF, TSLIG3A, NGFR, TTC21A, DPYSL5, RAB3A, TNFRSF12A, POU3F2, SEC31B, CEP131, VPS37D, PHLDA3, JAM3, ANKRD1, LIMS2, ELF3, FGF11, IFIT1, TMC8, BMP8A, SRSF3, NPAS1, SAMD9L, PPP1R1C, GRB7, LMBR1L, SAT1, MCF2L2, CELF4, ZFY, ABCG4, TIPE1, LCORL, C2orf81, TTLL3, HOATZ, APLP1, SEMA4G, REEP2, VANGL2, RUMY1, SLC52A3, PHF10, TMEM92, TBC1D30, KIF20A, ACOXL, GBP2, TLL2, BORCS7, PCDHGB2, FRS3, VN1R1, ABCB9, IL20RB, GAL3ST1, GDPGP1, IGF2BP1, CRLF1, PPFIA4, FKRP, IGF2, BAIAP3, FAM156B, NRIP3, CELSR2, RCBTB2, POLR3C, RYR2, FZD4, H4C8, L1CAM, KIF1A, AMIGO3, IFT140, UNC5A, PGBD2, TMEM269, PALM3, ZNF20, RASAL1, DLGAP5, SETMAR, TMEM91, ATP8B3, LYRM9, CTAGE9, TRIM66, C3, SLC2A4, TMEM59L, NDRG4, TMEM178B, TBC1D10A, KIF14, DNASE1, KLHL32, ITGA2B, CRISPLD2, SLC2A3, ZNF850, AS3MT, SETD7, ITGAX, C2orf72, PLPP4, TTLL11, MCTP1, ADAM11, KHK, FGD6, GOLGA8Q, MYBPH, RND2, JUND, MCAT, CDC25C, TRIM46, NALF2, KLRG2, CCNJL, DISP2, IL7R, ESYT3, ARK2C, MSI1, GALNT16, SLC35C1, SAXO4, MARVELD3, PMP22, INSIG1, TRPM2, GJB7, ADGRB1, EFHD1, GPR155, GABBR2, ABCA1, GRWD1, SLC37A2, CXCL8, GPR162, LAMB1, PRRT2, KLF17, EHHADH, NEK5, SEMA3A, HOXD1, CLEC2D, TGFB2, NRCAM, FRMPD3, AMPH, CCDC180, GLRX2, PADI2, SCARF2, TIMP4, BTN2A2, PGGHG, UTP14A, SCNN1D, ZNF699, PAIP2B, BACH2, KIRREL2, CEP44, VASH2, NMU, DZIP1, ANO9, C13orf46, CDC50B, ZNF25, TMEM40, FGGY, PLCD1, TLR1, SPATA4, INSR, SLC29A4, TUB, SLC27A1, DEPP1, SLC2A12, NOXA1, THAP2, SEMA3F, NDNF, CACNA1H, ACBD7, ZC3H6, MAL2, GRAMD4, TMEFF1, PABIR3, TMEM63C, ATG16L2, RNF128, FOSB, RAPGEFL1, HES1, INSYN2B, HEY1, RCOR2, C6orf132, TSSK3, FXYD6, SPDYE2B, NR4A2, SDC2, STIMATE, TESK2, EFHC2, COL1A1, ZBTB8B, RAB3D, PAK1IP1, EGFL8, ST8SIA6, CXCR4, LRRC3, ADAP1, CNTRL, YAE1, SOCS3, ALDH6A1, RNFT2, GOLGA8T, CCNA1, YPEL1, RIOX2, SAMD14, URB2, TREM1, C1orf115, PRKCG, MAK16, TPPP, DRAXIN, GOLGA8M, NDUFAF4, CBLC, ZFP36, GKN1, FGFR3, MAST4, POGLUT1, IL1RAPL1, NPIPB6, NANOS1, PHLDA1, SBSPON, NEK2, DYNC2I1, MCTS2, GNG11, TNFRSF13C, FNDC11, ESM1, SIM2, NEURL1B, DLX6, YPEL2, DOK3, GRAMD1B, PLA2G4C, NDRG2, MPP4, CSF3, BNIPL, CLIP2, FN3K, SEC16B, DEPDC4, VAV1, CCNG2, DNMT3B, RIPK1, TMEM74B, SEMA4B, ANKRD20A1, ATP7B, VPS9D1, GDF5, PHF7, C17orf58, HIF3A, VSTM2L, LVRN, CFAP43, ACE, CCL20, MAGI2, NAALAD2, C2CD4C, MAP2, ADORA2A, SLX1B, CEMIP, RGPD6, SLCO4A1, SEPTIN3, CBX5, CDKN1C, PKD1L2, PALM, ZNF730, PLD1, EDN2, EXO5, POU2AF3, SNAI1, STAG3, KCTD19, DORIP1, PDK4, OLFML2A, TAGLN, SIGIRR, BEX5, SLC25A13, UFSP1, ALG1, IL17RE, IGFBP3, PGR, B3GALT5, FBLN1, PIK3IP1, SLC1A4, FBXO6, MAP2K6, ADRA2C, ABCA8, LRCH2, ATP1A3, LXN, MRM1, TNXB, RADIL, LCP1, PTGER4, CHAC1, MUC1, ZNF467, SNAP91, SSTR2, UBALD2, CUBN, SYNGAP1, NAT16, MAP6D1, CFAP91, CABLES1, UMPS, POM121L2, D2HGDH, ZNF428, TSPAN1, KCNK15, YPEL3, REM2, SERPINB2, HYAL1, TLCD1, WDR77, POLR1A, NUDT12, UTP20, IKZF3, NEXN, AFAP1, GLS2, LANCL1, MTM1, SLC30A3, MFF, ZNF124, ENTPD2, ACTA2, KIF17, ARHGAP4, FERRY3, ZNF709, EBI3, DENND3, GRAMD1C, STON1, MPZL2, RUNDC3B, ZNF296, FSTL1, GNAZ, THBS4, GOLGA8K, ANKRD24, PBXIP1, CYS1, SDHAF4, UNC5CL, STARD5, COL8A2, GANAB, STN1, FBLIM1, FLNC, ACTRT3, C1QL4, AMT, TUBB8, LTV1, STC2, CDCA3, TMIE, ADAMTS13, SPHK1, RNF150, JAG2, SLC16A14, RNF43, ABCC2, DHDH, KREMEN1, STON1-GTF2A1L, IGFLR1, GATA4, ADAMTSL4, CHD9NB, ACSL6, LHX6, CCDC191, SPAG5, C4A, STC1, FBXL16, GPR153, BCL2A1, ARFGAP3, CHST10, SMAD9, AK7, SNED1, PDE5A, GPR173, ERFE, CEP112, MST1, SMIM10L2A, PIF1, TMEM8B, ARHGEF40, TRPS1, CYP1A1, CADM1, AKR1B10, CCDC74B, GPR3, WDR97, PNO1, SLC6A16, KIF26A, EID2B, PGM2L1, FREM2, ZNF782, CCDC110, PRSS12, PPM1K, BST1, PI15, SLC45A1, SYT13, CCNI2, MLXIPL, TP53INP1, PDE4DIP, MYLK3, INCENP, G0S2, RCN3, SYNGR3, DDX49, IMPG2, FOXL1, PPIF, SYCP2, WDR49, DENND6B, SLC38A7, ISG20, HSD17B8, COLGALT2, EFNB3, LAMC3, HHIPL2, CFAP44, PCOLCE, MKX, TMEM150C, P2RY2, RMDN2, MSH5, GUCA1B, FBXO48, CCDC148, SRRM3, LGSN, POU2F2, PCDHA13, GVQW3, SYT11, WNK2, C1QTNF3, DMBX1, MTSS1, DKK1, EIF3J, GIPR, DEPTOR, MBD5, JUP, PIK3R5, ACVR1C, TENM3, CPA4, SERPINB8, TMC6, ARMC9, ADGRG2, CDK18, RAB11FIP4, DQX1, NPIPA7, RBM44, CRB1, CNRIP1, ANKRD34A, PGCKA1, MT2A, MAP1A, NAA80, TMEM187, PTH1R, F11R, COA7, B3GNT7, TUBB4A, GSTM2, GNL3L, DMGDH, RGPD5, HSFX2, BLACAT1, CHD5, SPATA17, FAM117A, NEBL, CYP46A1, ACAD11, HIRA, CACNG4, SYN3, CES3, FEZF1, THBS3, GPR160, MAST1, IQCH, CDKL2, OLAH, LRRN2, PSPH, SFRP1, EEF2KMT, ASAH2, CSF2, C2, SPTBN4, GRID2IP, ZIC2, LCAT, CBX7, N4BP2L1, SLC25A29, EEIG2, BIRC3, PCDHGB7, AMN, ZNF565, PCDHA10, IQGAP2, ACSM3, MYD88, SEPTIN4, PPP1R13L, BCAN, TRPM4, DDX60L, SLC4A5, PHETA2, PTPN22, JAK3, AGPAT4, SLC6A9, BCAS4, SLC38A3, DUSP9, ARHGAP33, HID1, ARID3A, RAB26, ANXA2R, CACNA2D2, PIM1, PDZD4, PINX1, TRIM25, TNFRSF25, ELOVL4, PITX1, KCTD16, KRT80, KLHL24, SDK1, LEPR, NOTUM, FKBP1C, TOE1, BEND3, PCBP3, TMTC2, BBS12, GOLGA8H, PRR36, MOCOS, NPNT, HOXA13, PIM2, ACYP1, BTN3A1, TLR10, DHX37, SH2D3C, MARCHF10, POLR3B, FAM110A, ASDURF, C21orf58, KIF2C, COL4A5, TTC39A, CACNA1F, TM4SF1, PSRC1, AKAP6, FGF2, SESN2, KCTD15, RGMA, LTA, SMIM14, DNAI1, FBLN7

Column: 41467_2022_30581_MOESM4_ESM.xlsx-shNC_vs_shDYRK2-Unnamed_14
Caption: (DEG) between shDYRK2 and YK-2-69-treated samples in transcriptome-wide RNA-sequencing (Fig. 6f and Supplementary Dataset **1**)  Supplementary Dataset 1
Genes (1033): ZDHHC1, RGS11, TMC6, IMPG2, EPCIP, WDFY2, ESPL1, ADGRB1, AZIN2, AMPH, MEGF6, FGF11, FGF2, ZFY, SHOX2, DRAXIN, ITGAX, GPR17, BAIAP3, ARHGAP33, PKD1L2, TGFBI, JUND, LANCL1, TMEM269, BHLHE40, APLP1, ABTB1, NFATC4, CBX5, TTC21A, EXO5, IL7R, MTM1, CDKN2D, ZNF124, BEND4, FRS3, ZNF546, GSTM2, CELF4, EDN2, CEP131, SMOC1, MCAT, SLC1A4, HJURP, EIF3J, AKR1B10, UTP14A, ADORA2A, SEMA4B, ATP2A3, TMCC2, AMIGO2, RNF43, UNC5CL, PCDHGB7, DORIP1, TRIM46, RGPD5, MTUS1, TBX19, HSFX2, SRGN, TSPYL4, SEMA4G, MAP2K6, CACNA1B, ASDURF, TLCD1, POU2AF3, METTL27, ZNF732, FAM193B, SLC38A7, IFT140, TCHH, APOBEC3G, RNF169, RSPO3, HS3ST3B1, F11R, RNF128, PLEKHH2, STN1, CFAP20DC, NXPH3, RGMA, PPIF, SLC6A9, MFF, MPZL2, GPR155, HSD17B8, URB2, CACNA1H, NUDT12, IRF9, CCDC86, GPR3, C14orf93, CRIP1, NOXA1, TLR10, TNFRSF13C, DPYSL4, DUSP9, DNAJA1, PHLDA3, HHIPL2, PTPN22, DDX60L, MOCOS, KCTD19, MTERF1, CDKL2, PTGER4, FKBP1C, SRGAP3, NEBL, ZNF177, SPDYA, NCOA5, PXDC1, EFHC2, SCNN1D, GET1-SH3BGR, GALNT16, PAK1IP1, DLGAP5, GRAMD4, HRH4, SSC5D, PPP1R16B, ADGRG2, TRMT61A, ACBD7, AFAP1, LETM2, TTLL6, PIM2, CHN2, MAST1, SYN3, CASTOR1, SAMD9L, RHPN2, MYLK3, L1CAM, POLR1A, SNAI1, BBS12, CYP1A1, INCENP, ARHGAP4, NPR3, KCNK15, CXCL8, GOLGA8H, IDH2, KCTD20, SFRP1, TINCR, PRSS12, KIF20A, RBM44, RUMY1, ANO9, SERPINI1, VPS37D, SETMAR, CNTRL, KLRC2, IGFBP3, OSGIN1, SRSF3, RCOR2, MAML3, SEMA3F, SLC29A4, C13orf46, LMBR1L, KLRG2, C21orf58, PCDHB4, GLI3, PIM1, MEIOC, MYO15B, APOLD1, HIRA, ZNF782, SEMA3A, JAG2, ACAD11, SRRM3, JDP2, MCTS2, FGFR3, PHLDA1, PADI2, ZNF296, NRIP3, MTTP, MAST4, CCL20, GPATCH4, DENND6B, FN3K, PRMT6, AMIGO3, SLC2A4, NT5DC4, PLIN1, ADAMTS13, SDHAF4, TP53INP1, ODAD3, GPR173, TSLIG3A, ZNF730, NALF2, SLC16A14, TJP3, PIF1, SERPING1, PPP1R13L, BST1, NOL4L, ZNF850, PPFIA4, KREMEN2, AS3MT, HES1, GVQW3, ZNF844, SLC25A29, CFAP43, PLA2G4C, KITLG, SUSD5, CENPF, MAST3, CUL7, C4A, ALDH8A1, GPR160, SLC35C1, SEPTIN4, CFAP91, BEND3, SAT1, CDH3, CAMLG, ATP1A3, FGD6, KLHL24, SLC35F6, TUBB4A, ZBTB8B, CRLF1, LYRM9, NAV2, CENPC, TWNK, TMEM150C, GDPGP1, ZNF385C, RBM12, TFAP2C, CCNG2, PIGZ, CCDC110, PDE5A, CBX7, TRIM9, TIAM2, CREG2, ADAMTSL3, POLR3C, ADAM11, PDK4, WNK2, ARL2BP, SEC31B, THBS4, BORCS7, SOD2, GOLGA8N, PCDHA13, ZNF483, PGBD2, FXYD6, KIF14, RNASE4, NPNT, DENND3, FAM221A, DMGDH, FOXA2, NEK2, RADIL, SYTL2, TFDP2, ABCB9, RIOX2, TLL2, EIF5, RAB3D, DAPK2, C2orf81, VSTM2L, KIFC1, RRS1, ST3GAL5, INSYN2B, HEY1, COL4A5, BACH2, GJB7, H4C14, GANAB, CCDC148, CCNA1, TGFB2, SMIM14, WDR49, CRIP2, MPP4, CBX2, UFSP1, CCNI2, KCTD15, CHD5, IL20RB, CCNF, SSTR2, TCAF2, LXN, SYT11, FMN2, THEMIS2, GBP2, KLF17, NANOS1, ANKRD1, HTR1F, BLACAT1, MRC2, TRMO, HID1, CHRNA10, IL16, STON1, ZNF709, ANKRD20A1, GNG11, TMEM92, PTPN21, SEC16B, GPR153, SAMD14, SMIM10L2A, DHDH, TMTC2, NAALAD2, FAM110A, IL17RE, CARF, ANKS1B, KCNN3, COL4A4, H4C12, TMEFF1, PINX1, C2orf72, LHX6, MCTP1, C1orf116, GOLGA8M, CYFIP2, P2RY2, HOATZ, CEP44, TFPI, BNIPL, PGCKA1, PLPP4, PTP4A3, PTK6, PEX5L, PACSIN1, ELF3, MDGA1, TREM1, NR4A2, TMEM187, SERPINB2, EGFL8, LAMC3, KCNQ4, GRAMD1C, GALNT12, PCDHA10, RMDN2, BMP6, ZNF25, CARD6, POU2F2, SLC30A3, CYP46A1, SNED1, C6orf132, RAD52, C2, ALPK1, SLC5A6, ATP6V1G2, SIM2, GNAZ, UMPS, RAPGEFL1, TXNDC16, MAP1A, TNFAIP3, PLA2G4B, FOS, DEPP1, NFKBIZ, RUMY3, FKRP, TBC1D10A, CDH1, FZD4, CXCL1, EPPK1, MATN2, STC1, MUC1, VNN1, CYP24A1, LDLR, TMC8, SLC45A1, CNRIP1, KCNQ5, VN1R1, RYR2, JAM3, AMN, LIMS2, CXCR4, MARVELD3, SELENOM, PCBP3, FUT1, DYNC2I1, COL8A2, TRPS1, SPAG5, DGCR8, ESM1, ALG1, TLR5, ZNF565, GDF9, INA, GATA4, ASPM, TLR1, EGR1, BCL2A1, NOP16, B3GALT5, TSSK3, IQGAP2, CNTNAP3C, SIX3, CELSR2, LYPD6, COA7, NR4A1, CLIP2, PDE4DIP, KCTD16, CDK18, PRTN3, GDF5, TRIM25, POU3F2, SERPINB8, CERS1, ASAH2, PRX, BTN3A1, ISG20, ATP7B, MAK16, DLX6, GNRH1, PAPPA2, RNF215, CABYR, ZIC2, BMP8A, HSH2D, ABCG4, BEST3, SIGLEC10, FGGY, GCNA, ITGA2B, REM2, RUMY4, GOLGA8Q, DEPDC4, AK7, SEMA3B, LRCH2, FOXL1, EHHADH, IGF2BP1, ST8SIA4, DKK1, AGPAT4, NPIPB6, TIPE1, TMEM59L, KBTBD8, STAG3, KIF26A, STX1B, SYCP2, SEPTIN3, OVGP1, BEX5, GIPR, KIRREL2, KLHL32, ZNF20, CDC50B, GRIN3B, ZNF428, PER1, TMEM8B, AIF1L, PHF10, ADAMTSL4, TKTL1, ACTA2, POM121L2, DOC2B, CIT, POGLUT1, DNAI1, TMEM178A, LCP1, LEPR, STARD8, TMEM63C, KLHL17, ZNF699, MSI1, CDC25C, MTSS1, LRRN2, GABBR2, TAF7L, COX6B2, IGFBP2, LVRN, LTV1, CORO1A, SOCS3, SLC16A2, ARHGEF40, CRISPLD2, CHST10, HOXD1, UTP20, VAV1, RCN3, SCART1, TNFRSF25, PARP11, FEZF1, TPPP, TIMP4, RAB26, CDCA3, FBLN7, TET1, NOTCH3, TENM3, UBIAD1, KRABD3, VASH2, BMP2, RTN2, RASD2, PRSS22, MUC3A, CBLC, CSF3, MXD3, KIF2C, PMF1-BGLAP, TRPM4, TIGD7, ERFE, SFXN4, RPS6KA5, ELAC1, ACYP1, CTAGE9, FLNC, CPAMD8, NTN1, NDRG4, CCDC40, POLR3B, HCN2, INSR, CXCR5, IGFLR1, NDUFAF4, CACNA1F, DDX49, RUMY2, POLR1G, CSF2, CCDC74B, SLC52A3, PIK3R5, EFNB3, TBC1D30, EEF2KMT, SCARF2, SDK1, SPOCK1, TTLL11, H6PD, SPHK1, TMIE, TESK2, C1QTNF3, TAGLN, PGM2L1, C17orf58, ABCC2, NOX5, C3, N4BP2L1, SLCO4A1, ESYT3, CCNJL, GUCA1B, NLRP12, CEP112, MSH5, ELOVL4, ZMYND10, FBXO48, SEPTIN5, LGSN, PPM1K, RAP1GAP, DISP2, NAT16, RAB39B, FOSB, SPTBN4, NOTUM, BCAS4, HOXB2, LHX2, ZNF418, ABCA8, PNO1, RGS9, LHFPL5, ATG16L2, RAB11FIP4, CDKN1C, ZFP36, FAM156B, LCORL, LTB, SETD7, FBLN1, ALDH6A1, SLC60A1, ZC3H6, CES3, SBSPON, CRB1, SLC25A35, YAE1, ENO2, DNASE1, AZU1, PSPH, FSTL1, TRPM2, PSRC1, PRRT2, STARD5, SLC6A16, ANKRD34A, ST8SIA6, DBP, ZNF300, FBXO36, ENTPD2, MAP6D1, GKN1, CEMIP, GPR75, ACVR1C, EPHB3, PIGW, UBALD2, FBXO43, PRR19, SNAP91, SLC38A3, HSPB8, MRPL1, KIF1A, G0S2, PLA2G4A, TSPAN1, EEIG2, FREM2, PI15, L3MBTL2, DPYSL5, TMEM229B, LCAT, PHETA2, TMEM121, SEMA3D, AKAP6, PDZD4, ARFGAP3, ARMC9, ACOXL, KREMEN1, NPHP3, TRIQK, MCF2L2, IL1RAPL1, ANXA2R, ARHGAP19, MAGI2, NDRG2, BIRC3, TNXB, FRMPD3, CADM1, THAP2, C1QL4, FBN2, YPEL1, LAMB1, ADRA2C, VPS9D1, DMBX1, MZT1, MKX, CORO6, PLA2R1, NEURL1B, RUNDC3B, KRT80, GOLGA8T, PPP1R1C, HYAL1, GLS2, DNMT3B, DRP2, DQX1, PHF7, PAQR8, CASKIN1, APCDD1L, CFAP44, NUPR1, RASAL1, ACSM3, FAM117A, CXCL3, CCDC62, PMP22, SMIM12, KANK3, SIGIRR, ACHE, MT1F, FERRY3, GEM, GNL3L, KIF17, SAXO4, TUBB8, OSBPL7, INHA, CLEC2D, POP1, FBLIM1, ROR2, NES, C2CD4C, DERPC, NEXN, THBS3, COLGALT2, PCOLCE, LMX1B, PRR36, CAPN5, MAP2, CCDC191, PDZD7, OLAH, DRC10, INSIG1, TTC39A, SESN2, PIK3IP1, MISP3, CABLES1, ANKAR, PITX1, ONECUT2, GRWD1, SYCE2, NAA80, ADAMTS7, OLFML2A, TESMIN, TBX6, ACTRT3, SLAMF7, JUP, GRB7, SLX1B, FBXO6, STON1-GTF2A1L, SPX, YPEL3, ATL1, RAB6B, IKZF3, IGF2, PAIP2B, NGF, C1S, SPDYE2B, INSC, TCF7L1, GUCY1B1, IER3IP1, SEPHS2, PALM3, NMU, MST1, ATP8B3, NDNF, IRF6, IL17RD, MARCHF10, MRM1, CYS1, PLSCR4, KHK, SAMD11, NGFR, DLX4, CPA4, LTA, NXNL2, ASB9, ADSS1, RND2, FGF1, WDR77, ZNF491, ACSL6, TOE1, PLCD1, SPATA4, PCSK4, SLC2A3, DHX37, ERCC5, FAM227A, TMEM40, VANGL2, PBXIP1, TUB, CACNG4, C1orf115, SLC37A2, TMEM74B, DZIP1, SLC27A1, SLC25A1, SH2D3C, NEK5, MUSTN1, CACNA2D2, TRIM66, TTLL3, B4GALNT4, MYD88, STIMATE, NPAS1, COL1A1, MBD5, SLC15A4, SPATA17, PGGHG, GRAMD1B, FNDC11, PRKCG, SLC2A12, HOXA13, ANGPT2, SYT13, PCDHGB2, CUBN, ANG, PLD1, H4C8, CHAC2, UNC5A, ACE, SPICE1, TM4SF1, RAB3A, WDR97, YPEL2, REEP2, BCAN, TMEM91, PBX4, PTH1R, RCBTB2, TUBB8B, ICAM1, PABIR3, MT2A, ZNF467, TMEM178B, PGR, DEPTOR, IFIT1, RGPD6, GNA15, RIPK1, ARID3A, RNF150, FBXL16, ABAT, GPR162, NPIPA7, JAK3, IQCH, PMAIP1, CHAC1, NRCAM, MAL2, SLC4A5, ZNF660, TNFRSF12A, B3GNT7, LGI2, TMEM200C, PDE4D, RDM1, SF1, GAL3ST1, BTN2A2, PURG, AMT, BCL11A, PALM, SPEG, SYNGR3, ADAP1, D2HGDH, LRRC3, GRID2IP, TGFB3, RNFT2, GPRIN2, MASP2, DOK3, GLRX2, MAPT, HIF3A, ZNF365, SYNGAP1, EBI3, SDC2, SLC22A17, ANKRD24, AOC3, XKR5, CCDC74A, AIMP2, CCDC180, ABCA1, STC2, SLC4A8, CILP2, ARK2C, PBDC1, GOLGA8O, GOLGA8K, MLPH, PYROXD1, EID2B, LNP1, GRAMD2A, MYBPH, MLXIPL, MON1A, SLC25A13, SMAD9, EFHD1
